Gene lists read by software from the paper's tables and supplementary files (Rummagene). Names were converted to human gene symbols, whatever the organism studied; row order is not kept.

Genes (1627): LSM1 RAB1A MKI67 PNKP EBF4 ADAT3 GAPVD1 GSK3B LRRC23 SUB1 AFG3L2 RBBP6 GNB1 TMED3 CCP110 USP53 ZNF219 DSE TNS2 RBCK1 SCG5 CSTF2 TM4SF1 CYB561 CDK1 GPR137 HSD17B4 VPS72 SLC24A1 TMEM106B MRPS33 SLC2A9 C1orf52 CTSH TBL1XR1 ATP5MJ CRTC2 PCGF5 PRKACA NUMB ZNF28 ZNF618 CRIP2 TTC3 RASA4 TIMM50 RAD1 CEACAM5 SMARCD2 MRPL43 MYBBP1A ZNF394 SIPA1 BICDL1 ACOT8 CCM2 IFT80 FRYL TCF7L2 PIK3R1 AKR1C2 ORC3 INTS12 MOB1A HM13 TRPM2 RDH11 SP2 ZNF83 PRRC2C TRAM1 CDC45 CPTP PRORP NFIA NBPF26 TMEM64 GPS2 CAPRIN2 DDX11 BPTF RASEF DGUOK MRPS5 MYL6 SAE1 DCTN1 MBD2 ZNF701 CMTM3 RCOR3 ZBTB24 SHARPIN CDCA3 SCAMP3 GTF2I SMC2 WDR27 GET1 CTDSP1 CALD1 PISD NFE2L1 RCC1L KYNU NR2C2AP BCAP29 FLOT2 LAS1L PEA15 UBTF SETD5 PRPF40A CTBP1 TMEM59 DCN MARF1 PEX2 DCST1 CD163L1 SRCIN1 TLR4 ACSS2 HNRNPF TARS2 CCDC90B TRIP4 CALM2 FAM111A WDR19 NAP1L4 RPS3A SAMD4B FUBP3 TGFBR1 RCC1 CARD19 AAAS PTPMT1 MTRES1 PPOX AKAP8L ZNF136 RPL18A SLC15A3 EIF6 MSTO1 POLR2H COL5A1 ALPK1 MAP1S LRRC28 COPS7B FAM13B PHYHD1 CARHSP1 EHBP1 CTC1 MROH1 ANKRD13A PUM1 SLK PTPA ACD ZFYVE21 GRSF1 MMS19 MBIP COMMD7 RNPEP HBS1L RUNX2 TYK2 G6PC3 RGS14 STX16 YTHDC2 HIRA MINDY1 AXIN1 FAM120B CD300A CD99L2 SLC44A2 TINAGL1 CCAR1 OXR1 TWIST2 RALY AZGP1 NPIPA5 BCL6 NSMCE1 ZNF415 ACSS1 MFSD6 TSTD1 LTA4H ADAM8 ZNF263 ZNF687 TNC RNF213 VCAN CTDP1 CALM3 TMEM161A MBNL2 CEP170 AUH HDAC8 TBC1D9B DAZAP1 SLC25A13 MTCH2 PELO ENTR1 PIKFYVE KLC1 CYBB MRPS18C UGP2 PDP1 BCS1L USP21 ZNF714 MPHOSPH6 SLC35E4 VPS37C LENG8 PBX1 EEIG1 METTL3 NUBP2 LRRFIP2 ENTPD6 IL17RE CDIPT FBH1 ATOX1 ARHGEF7 MLH3 HDDC2 ELAVL1 MTERF4 METTL6 RAPGEF1 PRMT1 DOK2 ADAM15 SH2D4A HDAC2 ICA1 NLRC5 CCDC92 CCNK LDLRAD4 SCRN2 ESYT2 PRRT1 NUDT1 RBM3 DHRS4L2 PFDN5 GOLPH3L NADK SLC37A4 PPP1R2 SAMD9L MAPK3 SUCLG2 CPSF1 TMC5 RAB28 ZNF630 HEMK2 MAGI1 GPD1L ARHGEF1 UACA PPP2R5D MAN2B1 DENND2D ABCC10 LMBR1L PPP5C NCDN IDH3A CYBC1 TSN GPCPD1 GUSB CNIH1 MAP4K4 CDC42BPG SPDEF SECISBP2L SYTL2 GLIS2 TSSC4 PMVK SLC37A1 TMC6 PON2 PLEKHG2 SLC37A2 ZNF525 SLC75A1 CD74 BRD8 OCIAD2 APP TLE1 ZNF611 IFFO2 PTGES3L-AARSD1 MRPS15 ENTPD7 DHX35 MTURN GUCD1 POLR2J3 DHRS12 FAM3A RYK ABHD14A-ACY1 FLI1 TMEM25 BANP MCM9 HEXA FCGRT FBXO7 RANBP3 ACSL3 MXRA7 GTF2H2 DPH7 RAB11A SPRED2 RETREG3 PRELID2 STRN3 NOTCH3 EWSR1 ZNF350 ZC3H11A FBXL6 ITM2C ARHGAP17 COQ6 RALGPS2 ASPH WIPI1 TUBB6 DENND2B DCAF17 FAM53C ZFP64 COL15A1 NIBAN2 COMMD4 ZNF544 ATP5MC2 OS9 CLN3 RAB10 GALNT7 ARSD RFXANK NCSTN TNIK PLXDC1 MOB2 CKLF RFC1 GAS7 CMC2 RELB RABGAP1L GKAP1 GLT8D1 PCK2 TAF1D CLCC1 ANAPC15 GSTZ1 EDEM1 METTL8 RPS2 FXYD3 PABPC1 PDLIM3 STARD3NL TMEM11 PIN4 ERP27 KLHDC3 NEIL1 NDUFAF5 NARS1 NHSL1 MRI1 CBX3 BRD7 FKBP8 PRRT3 PARP12 GOLIM4 DERL2 GALNT6 NTMT1 DHX40 S100A14 PPP4R3B THAP6 UBL7 TRIP12 MFGE8 C19orf12 TTLL3 ZHX1 PIGN PDLIM7 PPP2R1B PEPD EFNA1 MUCL1 NIP7 MLEC FTCDNL1 NOP53 IQANK1 GULP1 BCL2L12 MEIS1 CDK5RAP1 AGA ATXN2L NAXD LYRM4 HSD3B7 PIK3IP1 CALM1 CLK1 PEX19 HLA-C SLC6A6 ZNF717 ACTN4 PLEKHA2 FBRSL1 WSB1 NDRG1 MAP3K4 ANXA11 CARD8 MCL1 MOSPD1 HLA-DOA PHLDB2 ABITRAM ARMC10 CMIP BECN1 EEFSEC FOXA1 ELF4 ZNF644 MGAT1 OSBP SETDB1 GHRL DPAGT1 IDS DPYD MR1 MARK2 RBM5 CCDC25 CPNE1 SUN1 REXO2 NPRL2 ZNF638 PDCD7 SENP7 RPS6KB2 NCOR1 TBC1D1 PATJ ZEB2 ST6GAL1 LRRC32 NRP1 UBE2C LTB4R KNOP1 SLFN5 TFAP2A ZNF786 CHPF2 DDX1 SLC2A10 ODF2 NOP14 SRA1 ZNF431 PPHLN1 ZKSCAN3 AP1G2 HLA-DRB1 TBCD TRIM3 MOK ZSCAN25 TRIM65 MAP4K2 TWNK CREM MAD1L1 SPATS2L AIF1 FAAP20 DHRS3 ACP2 PIP4K2B EFS TACC1 SLC9D1 GPBP1L1 RBM47 QRICH1 AKAP9 TRPT1 DOCK9 KALRN ASCC2 HEMK1 OPN3 GABARAP MEST ZNF680 ANTKMT GAS6 RDX VSIG10 TMEM177 RABEP1 NFIB CCDC142 EPN3 SH3BP4 UCHL5 CEP57 CCDC186 TAX1BP1 TLE2 TSC2 GTF2H2C CAMTA1 CAPN13 C15orf40 CCNDBP1 GALE EI24 STN1 LSM14B ICMT APAF1 ARMC8 GOLGA4 RABL2A TTI2 DLAT PAXX PIH1D1 PIP4K2C PHF14 RND3 GEMIN2 NUP42 DDX39B MXD3 UTP4 INTS14 TMEM175 OSBPL2 CMTR1 M6PR TMEM167A PLOD2 ACP1 MYCBP2 RSU1 KRABD5 GALK2 NIT2 IRF1 SLC43A1 SWAP70 CNTRL IMMT GATAD2A LGALS9 OSBPL9 HMGCL IDI1 CSK TIMM9 NOC4L STRIP1 EMP1 CHAF1A SEZ6L2 KIF13A WDR74 GCN1 UQCR11 ZNF821 ZNF568 NEDD1 TOP1 CEP89 PPFIBP2 DUSP6 NUP85 PPP1R12A POMZP3 VWF ZNF138 MGST1 MAOB ZNF528 RERE TM2D1 BCAS4 FASTK SH3D19 MACROH2A1 WRAP73 PHTF2 IDH2 SMYD3 ABCD4 ACBD3 GUF1 TRIM14 WIZ SH3GLB2 LOXL2 ZNF530 CSAD HMGN3 DNPEP MPHOSPH9 CHCHD7 CENPS GATA3 GYG1 ELOC PML NAA60 SUMF1 DDR1 YTHDC1 DDRGK1 AKIP1 PI4KB ABHD6 NONO ALYREF UBE2H DNAJB2 CDC27 FASTKD4 MFAP5 INSIG1 MYO15B PPRC1 MAP3K7 STOML1 ABCE1 CUX1 ENOSF1 GPC2 HUWE1 NFRKB RAMAC GAK PIGG CIITA VAV3 HIF1A COL16A1 CHD4 TBC1D5 FANK1 VPS35L LTBP2 CNDP2 ANKRD37 MRPL48 CHFR ALG3 SYTL1 SHKBP1 RNF220 SORBS2 MPST ITPR1 NFE2L3 FLNA ZBTB43 ANKRD30B KLHL2 UTP6 MRPL55 DSTN TEX10 CEBPZ MELTF CNNM2 ANKMY1 TMEM14B UFD1 ABHD11 SERF2 DENND4C BIN1 DPP7 WASHC2C GINS3 CLDN12 CCND3 TTI1 PSME3 CYB5R2 CCDC126 OSBP2 BSPRY FBXO32 COMMD3 VPS13D TPM1 SETD2 STRBP NUMA1 SIKE1 SLC35A2 TMBIM4 PACSIN2 GRK2 PRSS8 GRB10 MVB12A STK16 NQO1 BUD23 BIRC2 FNIP2 SIRAL2 PPP6R2 GUK1 QTRT2 DTNB TTLL11 LRRC27 PPP3CA CIAO1 AP2M1 PTK6 SERPING1 TVP23C ZC3H7A GPX4 TSPAN15 ERBB2 PCNA MCUR1 ELF1 NDST1 RPP30 TMEM134 CLK3 REXO4 USPL1 CUL3 EXO1 NBPF12 MCCC1 GPR137B PODN PRR3 AKR1E2 APTX RCN1 CPSF7 DHX32 RACK1 STT3A ARFGAP2 CD81 CSF1 JMJD4 ANAPC11 RHOT1 FAXC HENMT1 TJP3 METTL13 PLK3 ANGEL2 PHF1 MGLL PHF3 AOPEP ENY2 NAGK CCDC91 SLTM IRF3 CADPS2 SERINC1 DCAF8 TCF12 SACM1L NDRG2 ZNF397 TPCN1 JMJD7-PLA2G4B TATDN3 EML2 SPAG1 ZFAND5 PGLS XRRA1 EMC8 NPIPA1 PXYLP1 MTHFSD VPS13A PALLD CFAP68 AP4M1 CORO1A PAK4 PARP6 BUD31 ADPGK SPINT2 UGCG ATG12 MTDH MBNL1 SLC29A3 CTBS UBE2B MATR3 PPP6R3 CLK4 NDUFAF6 MZT2A HDAC3 ELMO2 RAP1GAP NCOR2 MFAP3 NDUFA3 DHPS TAF1C RAB2A AP2S1 ARMC1 PQBP1 ACAA1 PTBP1 CYB561A3 TRMU GSR RMDN1 SMPDL3A MTFR1 CCNY MRPS31 SLC45A4 RIN3 MAPK8 PDZD2 TRAF7 SLC5A6 SCRIB LARP4 ZSCAN32 ELOVL5 TP53I13 UFC1 GORASP2 CCT4 N4BP1 FNBP1 OPA1 PDCD2 IFT122 ENC1 EIF4G2 EMSY ZNF317 TONSL CD44 PRXL2C F3 SCYL3 ADRM1 NAT10 GOLGB1 ZNF75A UBAP2 SLC33A1 IMMP1L POLL CENPA RPP40 GLUD1 MAP4K3 TMEM68 FOXRED1 RPUSD3 RWDD3 GPBP1 STARD5 RNF149 PLXND1 TP53I3 PLXNC1 SF1 ARMCX5 WNK1 SDF2 PRR13 ZNF875 MITD1 PEX11A ASB16 NCOA2 PHKB ZNF326 LYRM1 ZFAND2B HLA-F MTARC2 TADA2A YIF1B SYNRG LGALS8 TBC1D7 ATP5F1B TSLIG1 SSBP3 DPCD NBN IRF9 AUP1 PXN PSMD6 CCT5 DENND5A IKBKB TRIT1 ERGIC3 TANK MYLIP PLAT AFTPH SUMO2 AOC3 HFE OXSM AK4 VMP1 JPT1 ST3GAL3 TBC1D14 GMIP PLAGL1 EIF1 RHOBTB1 CAST LCLAT1 SGMS1 KMT2D GANAB MKS1 ZNF426 COQ9 CLEC7A NPLOC4 HLA-DQA1 TCF3 ADGRG1 VRK3 ENDOV PCBD1 LIMCH1 PMPCA TMEM147 STK40 SNRPN PRUNE1 MBOAT7 COQ4 ANGPT2 TMEM260 SRSF1 CCDC160 PKIB DCLRE1C TLE5 MYDGF SEC24C DPM2 PVR INIP ESAM SLC35G2 DDX27 CDC42SE1 ZDHHC24 CANT1 EPN1 FNIP1 PDHA1 LPIN1 CLDND1 B3GALNT1 NT5C CAPZB ZCCHC8 PSMA1 RTN3 ATL2 NDEL1 SFXN5 CRAT TRPS1 AFMID MANBAL GSN CDC42BPB ALDOA AUTS2 PSPC1 PEX1 RETSAT FMNL3 TINF2 ALOX12 MTARC1 KIN HERC3 FOXP3 ARHGEF2 ANO1 SLC9B2 OGFOD1 RO60 MED16 RNF138 DAP3 CASP7 CHN2 ADAT1 NBEAL2 SRSF7 NMRK1 ATP5PD PGF SDHAF2 HOXC6 JOSD1 KLHDC8B DNAAF2 TMEM150A HP1BP3 NAPA P4HA2 NSUN2 IFI44 RTN4 SURF4 CERT1 CACNB3 FCGR2C BORCS8-MEF2B TP53I11 GLE1 MAP4 FAM174B CDPF1 OXCT1 FBLN1 TMEM161B EGLN1 KTN1 PTTG1IP AP1S2 ORMDL2 TNFSF12 ACP6 SPNS1 DDB1 ATG5 KAT8 TUBA4A ITGB1BP1 COPB1 VAPB FRMD4B BMI1 NAGLU INO80E NDUFB5 MPC2 LAMTOR1 LZTR1 ZFP30 PPP1R35 TMEM53 LAMP1 PPM1A XPNPEP1 DEDD2 CASK HYAL3 IFT140 PHYH TDP1 MEGF6 PRPSAP2 CRLS1 ARHGAP4 MTX2 RPUSD1 NAP1L1 RBM12B ARHGAP9 THOC3 TUBD1 SNRPA1 TPRA1 FLOT1 MIF4GD GATD1 MAPK10 ATP6V0D1 HLA-DPB1 HDHD5 NELFCD LYRM7 LTBR TFDP1 CLK2 PHLDB1 NID1 MFN2 ZNF81 KIF1C TRIM35 CCDC57 BBS2 HOXB3 RAB18 SLC38A2 NDRG3 RBM38 TRAPPC3 IFRD1 EPB41L3 DECR1 RNASET2 SEC31A ATP9B COPE CABIN1 ALDH3B1 PATL1 SNX19 INO80C RPUSD2 GAS2L1 YAF2 ASCC1 PHF12 PRSS23 LRP5 RUBCN PREB SNX16 EMC10 AGAP1 EMILIN1 SIGIRR GGT5 SERINC2 LSM4 ANP32A MIX23 HSPE1 DHTKD1 FKBP11 KIAA0753 GLIPR1 TCEAL8 RRAGD FBXW11 SLC9A8 CENPE TMEM220 ZBTB35 ZEB1 CNOT4 IL17RC FDPS KDM6A TRA2A CYLD TIMM8B TMCO4 CUEDC1 MED15 BTN3A3 ATP2C2 CFAP263 OSBPL8 CD164 ASH2L USP54 CRYZL1 C11orf58 TOP6BL RBBP8 SSH1 DMXL1 ARRB2 TMEM259 CLBA1 PCGF6 ABTB1 RFFL LRIG1 TXNRD1 HSP90B1 CUTA POGK COL12A1 SIDT1 HPS1 CCNC MFSD1 DCXR MTSS2 C2 EPS15L1 CEMIP2 PRKD3 RASSF7 CDR2 POLDIP3 LARP4B SLC35B3 INTS9 TRAF3IP3 PRKAG1 SUMF2 FGGY PRDM2 ITGB4 MRTFA KDSR SEMA3C MED17 DPM1 MAN2C1 PPP1R13B GTPBP8 TSEN15 PTPRM SUV39H2 SLC67A1 UBA7 FAAH2 GLB1L CFL1 RC3H2 GGA2 CD47 AGAP3 SIK3 TMEM165 TMEM135 LGMN MBD1 P4HB SF3A3 ACER3 MELK PSMB3 PHF20 CHURC1-FNTB UBXN1 ATP5MG ATP2B1 KLHL12 EIF4A2 DDX6 HLA-DMB DNAJC19 DAZAP2 RBM19 S100A4 IFI16 TAMM41 GLMP PPP1R16A CERS5 FLII RNF115 AKAP11 RABGGTB ACSF2 PKN1 GBP1 REPS1 EIF2D PMM2 CCNI RECQL PIGP SLC15A4 YIPF3 UBE2Q2 ACTR1A FCMR CDH24 NTAQ1 MMAB HCLS1 TRMO THBS3 ACSL4 CKAP2 CIMAP1B CTNND1 EFCAB14 PPA2 ANKRD11 ARAP3 FBRS SENP5 PLSCR1 HNRNPD MOSMO SLC35A1 HLA-DRB5 SMIM29 SRCAP EEF1AKMT3 NLN MYB SLC33A2 HIRIP3 MTMR14 SETD3 TBC1D17 AACS PGAP3 CACNA1C SLC3A2 RBM15 IMPDH1 MPND MIA2 GALT FRA10AC1 CEP250 CAV2 ANKRD30A EMP2 NAAA HDAC10 ARVCF GBP3 HLA-E ENKD1 HMGCS1 TXNDC11 BMF MTUS1 EXOSC7 SAFB2 TEX30 APH1A KIAA0586 USP33 LILRB2 SIRT3 IRAK1 MAPK13 MTMR6 RBM6 GGA3 PLD3 SLC67A2 CD55 TMX2 CHCHD5 SARAF MIOS UBE2L6 PTP4A2 MAPRE2 SLC12A8 CDH11 INPP5K TMEM45B MRPS25 EXOC1 PLCB4 PRMT2 PIP4K2A COL6A3 SMUG1 ALG9 ARMCX2 ANXA6 BLTP1 BCAR3 TEDC1 ABHD8 TMEM116 LRRFIP1 FADS2 SMURF1 IFT20 TMEM185A HSPA9 MFF SLC35A3 TPGS2 NDUFA8 USP25 ZNF678 LTAP1 BRI3 ZNF273 ENAH PDXDC1 PTS YIPF6 YWHAQ GART TRMT1 BAZ2A PPP4C OGDH DHRS4 YBEY MON1A TXNL4A PCTP RAD51D VILL TYMP RNH1 GTF2H3 YBX1 SLC16A2 TESK2 ZNF561 FRG1 MPI COPZ1 PRRX1 METTL5 BCL2L13 WDR41 CRYL1 MCF2L NDUFB9 NIPAL2 SEC61A2 MPV17 EXOC7 NUP58 TMEM45A ZNF558 NUP54 GLOD4 APMAP TYMS NAPEPLD PLPP4 THOC5 CD151 SPTBN1 TM7SF3 TTC31 CCT7 SYTL3 TEX2 COX17 PFKFB3 UCP2 ESCO1 HNRNPH3 SLC39A13 ZNF33B CAPN10 BSCL2 KLHL20 RHOA PTGR1 IFI44L EPC1 LRCH4 PLOD1 FAHD2A POGLUT3 VIPR1 WDR6 DNM1L UBE2J2 WDR45 CCNF ARID5B MTMR2 PLEKHA7 TRIM16 SRPK2 RALA HSF1 APLP2 POP4 FUNDC1 HSCB RAD51B FUZ AMDHD2 NDUFV1 DTYMK LUC7L PDZD11 TRAP1 SYNE2 MPZL1 PARP8 DRAM2 CSDE1 GFUS ANKLE2 HAUS4 MRNIP MGST3 PSPH MLX ST6GALNAC2 ENTREP3 PGAP6 B4GALT1 ANKS3 MPZL3 CARD14 DLGAP5 GTPBP10 CD48 PEDS1 HMGXB3 NOP16 ZNF253 ZFAND6 USP28 PPP1R14B RNF14 GPS1 DALRD3 KIAA1671 RABGEF1 PODNL1 ANAPC10 KIAA1217 CDK4 RAP1B RIN2 AGR2 CACFD1 SULT1A1 SRP72 BOLA3 PSMC5 LRMDA TMX3 NFIC ATP5MC1 SMIM7 ZDHHC16 TSLIG3C PCNP OAZ1 MTNAP1 NOL3 WASHC1 PSMD13 TREM2 U2AF1L4 POLB PEX26 SPINK8 ATP6V1D NUP155 FARS2 ACADM MCAT RTKN JADE2 SLC12A4 RAF1 ARFGAP1
Column: 41419_2021_3436_MOESM23_ESM.xlsx-HER2-Gene
Caption: of CE events in all four subtypes as compared to IR events. There are **2**  Data Set 2

Genes (10): UGCG SGMS1 SMPD4 ASAH1 B3GALNT1 ELOVL5 CERS5 KDSR HEXA DEGS1
Column: 41419_2021_3436_MOESM29_ESM.xlsx-Luminal_A-Ensembl_ID
Caption: Analysis of subtype-specific CE and IR events specifically for genes of sphingolipid pathway revealed 1**8**  Data Set 8

Genes (10): ELOVL5 SLC33A1 ASAH1 SMPD4 CERS2 HEXA CERS5 ST6GALNAC6 DEGS1 SGMS1
Column: 41419_2021_3436_MOESM29_ESM.xlsx-Luminal_B-Ensembl_ID
Caption: Analysis of subtype-specific CE and IR events specifically for genes of sphingolipid pathway revealed 1**8**  Data Set 8

Genes (10): ELOVL5 CERS5 CERS4 ELOVL1 ARSA KDSR DEGS1 GLA ST6GALNAC4 HEXA
Column: 41419_2021_3436_MOESM29_ESM.xlsx-Basal-Ensembl_ID
Caption: Analysis of subtype-specific CE and IR events specifically for genes of sphingolipid pathway revealed 1**8**  Data Set 8

Genes (10): ACER3 SGMS1 ELOVL5 UGCG SLC33A1 CERT1 B3GALNT1 HEXA KDSR CERS5
Column: 41419_2021_3436_MOESM29_ESM.xlsx-HER2-Ensembl_ID
Caption: Analysis of subtype-specific CE and IR events specifically for genes of sphingolipid pathway revealed 1**8**  Data Set 8

Paper: PMC7876150 (part 4 of 4)
